Paper: PMC12435489
Source: Rummagene, which extracts columns of genes from supplementary tables. Genes are given as human symbols even where the study used another organism, and not in the table's order.

Column: ijbsv21p5305s1.pdf-20-gene
Genes (27): AIF1, BRI3, CCL3L3, CCL4, CCL4L2, COXFA4L3, CXCR4, EFHD2, FCER1G, FLOT1, FTH1, FYB1, G0S2, HLA-B, HLA-E, IGSF6, ISG20, ITM2B, LAPTM5, NFKBIA, NOP10, PHACTR1, PSMB9, RAC1, SEC14L1, TNFAIP2, TNFAIP3

Column: ijbsv21p5305s1.pdf-20-gene_1
Genes (29): HSPA1A, HSPA1B, IL1B, MIEN1, RPL10, RPL10A, RPL11, RPL13, RPL14, RPL18A, RPL22, RPL23A, RPL29, RPL3, RPL35, RPL36, RPL39, RPL5, RPL8, RPLP2, RPS12, RPS13, RPS18, RPS19, RPS23, RPS3A, RPS4X, RPS6, RPS8

Column: ijbsv21p5305s1.pdf-20-gene_2
Genes (30): ABTB1, ACSL1, BASP1, CD55, CDA, CORO1A, CYP4F3, FABP1, FCAR, FKBP5, GCA, HMGB2, IFRD1, LRRK2, LYZ, MEGF9, MME, NCF1, PHGR1, RGS2, RIPOR2, S100A12, S100A4, S100A6, S100A8, S100A9, SELL, TSPO, VIM, VNN2

Column: ijbsv21p5305s1.pdf-21-NCF2
Genes (19): ARLN, ATP6V1G1, CD53, IFIT2, IFITM3, IRF1, LRRFIP1, LYN, LYST, MARCKS, PAK2, RILPL2, SERPINA1, SLA, SNX10, TMEM154, TNFAIP6, TNFRSF1B, YPEL3

Column: ijbsv21p5305s1.pdf-21-RPSA
Genes (18): CD24, EEF1A1, GADD45B, GSTP1, HCAR2, HCAR3, HSPD1, KRT18, NPM1, PPIA, RPL12, RPL26, RPL31, RPL36A, RPLP0, RPS5, SLC25A5, SOCS3

Column: ijbsv21p5305s1.pdf-21-STK17B
Genes (18): GMFG, GPSM3, HCLS1, ITGB2, LAMTOR4, LBR, NFIL3, RTN3, S100P, SAMSN1, SLC11A1, TFF3, TKT, TOB1, TUBA4A, USP10, VSIR, XPO6
